Paper: PMC7504661
Gene lists read by software from the paper's tables and supplementary files (Rummagene). Names were converted to human gene symbols, whatever the organism studied; row order is not kept.

Column: 12920_2020_Article_773.nxml--Target
Caption: Figs. 3, 4 and 5. The target information was obtained from DrugBank (version 5.0.11) [**2**]  Validated synergistic drug combinations in NCI-60EPHA2PRKCZ, PRKCIMTORPDGFRAEGFR
Genes (17): CHUK DCN EGF EGFR EGLN3 EPHA2 ERBB2 GRB2 GSK3B MAP2K1 MMP9 MTOR MYC PDGFRA PDPK1 RAF1 TNF

Column: 12920_2020_Article_773.nxml--Target_1
Caption: Figs. 3, 4 and 5. The target information was obtained from DrugBank (version 5.0.11) [**2**]  Validated synergistic drug combinations in NCI-60EPHA2PRKCZ, PRKCIMTORPDGFRAEGFR
Genes (5): EGFR EPHA2 MTOR PDPK1 TNF
